Gene lists read by software from the paper's tables and supplementary files (Rummagene). Names were converted to human gene symbols, whatever the organism studied; row order is not kept.

Genes (27): CD14 IL1B CEACAM8 SIGLEC1 CCR7 CXCL8 B3GAT1 CD209 NCAM1 TNF CD27 CD19 THBD CD1C IFNA2 IL7R CD8A IL3RA CD4 CD86 CD33 PTPRC IL6 CXCL10 CD40 CD38 KLRB1
Column: msphere.00505-21-st001.docx-0-Analyte

Paper: PMC8265667
